Paper: PMC13627990
Gene lists read by software from the paper's tables and supplementary files (Rummagene). Names were converted to human gene symbols, whatever the organism studied; row order is not kept.

Column: v1.xml-TABLE_5-CYP450enzymes
Genes (5): CYP2C19, CYP3A4, CYP2C9, CYP1A2, CYP2D6
